Paper: PMC8173960
Gene lists read by software from the paper's tables and supplementary files (Rummagene). Names were converted to human gene symbols, whatever the organism studied; row order is not kept.

Column: 13075_2021_2532_MOESM3_ESM.docx-0-Gene
Caption: Probe library (Roche Applied Science, Indianapolis, IN, USA) and are listed in Additional file **3**  Additional file 3:. Primers and probes used for RT-PCR
Genes (8): CSF2 EOMES HPRT1 IFNG IL17A IL22 RORC TBX21
